Paper: PMC4908343
Gene lists read by software from the paper's tables and supplementary files (Rummagene). Names were converted to human gene symbols, whatever the organism studied; row order is not kept.

Column: supp_btw259_Orenstein.34.sup.3.xlsx-Sheet1-Protein
Caption: Supplementary Data
Genes (8): ELAVL1, FUS, HNRNPC, IGF2BP2, IGF2BP3, QKI, SF1, TIA1
